Paper: PMC7738183
Source: Rummagene, which extracts columns of genes from supplementary tables. Genes are given as human symbols even where the study used another organism, and not in the table's order.

Column: elife-62506.nxml--Characteristic; elife-62506-fig5-data1.docx-0-Protein
Caption: of the granule subpopulations and their correlations to T1D and T2D are summarized in **Table 1**  Characteristics of the granule subpopulations and their correlations to T1D and T2DCalcium affinity (K1/2)Release rateSizeExocytosis regulatoryVAMP2VAMP3VAMP4VAMP7VAMP8CAPS2Doc2BProhormone processingPC2PC1/3Molecular transporterVGATVNUTVMAT2VGLUT1Secretory/diabetes-relatedMIFIGF2IAPPNPY
Genes (15): CAPS2 IAPP IGF2 MIF NPY PCSK1 SLC17A7 SLC17A9 SLC18A2 SLC32A1 VAMP2 VAMP3 VAMP4 VAMP7 VAMP8
